Paper: PMC11189662
Gene lists read by software from the paper's tables and supplementary files (Rummagene). Names were converted to human gene symbols, whatever the organism studied; row order is not kept.

Column: v319.xml-Table_1-Locusb
Genes (21): COBL, COL27A1, FAF1, FBXO32, GDAP1, GNAQ, HAND2, HIVEP3, HLA-DQA1, KCNAB1, KCNN2, KDR, LSM3, MRPS22, MYOCD, RHAG, TCEA2, TET3, TFAP4, WNT3A, ZBTB38
